Source: Rummagene, which extracts columns of genes from supplementary tables. Genes are given as human symbols even where the study used another organism, and not in the table's order.

Genes (5): CORT, PRL, PLOD1, FUT1, TBXT
Column: biology-10-00709.nxml--Hormone
Caption: The obtained results are presented in Table 3, Table 4, Table 5, Table 6, **Table 7**  Linear regression of FSH, LH, T, E2, PRL, CORT and PRED in TAC+ grafted female and male patients, by concentration of TACRegression EquationHLHE2PRLTCORT

Paper: PMC8389270
